Paper: PMC9500473
Source: Rummagene, which extracts columns of genes from supplementary tables. Genes are given as human symbols even where the study used another organism, and not in the table's order.

Column: DataSheet1.xls-Sheet1-Unnamed_1
Caption: Click here for additional data file
Genes (253): GP1BA SERPINA4 ACTG1 KRT9 PROCR IGFBP5 CFHR3 C5 HSPA5 CPN2 AZGP1 ALDOA TTR MYH9 CPB2 APOC4 CFL1 GC RNASE4 PRDX1 APOL1 TAGLN2 CETP PEPD F12 ARHGDIB RARRES2 HPR APOA2 CD14 ITIH3 HBA1 FGG APOC1 IGLL1 C6 PROC HBB B2M TLN1 ARPC4 PROZ CST3 ORM1 KNG1 LDHA GGH MBL2 ALDOB CORO1A VWF ABI3BP VASN CFHR2 FGB KRT10 ECM1 CLIC1 CPN1 FETUB F13B SERPIND1 JCHAIN ADIPOQ AMBP COLEC11 PKM THBS1 APOD ACTN1 PTPRG CFH C1QA AHSG PRSS1 MASP1 APOA4 S100A8 SOD3 S100A9 APOH MAN1A1 C1R FERMT3 F13A1 ACTB A1BG N4BP2 FN1 OLFM1 CLU CNDP1 INHBC ALB HGFAC FBLN1 MASP2 LIMS1 NRP1 C4B HABP2 LCP1 LDHB TNXB LBP BTD TGFBI C4BPB GPX3 EFEMP1 CP TMSB4X PLTP APOA1 APCS CAP1 APOM ITIH4 FCGBP PLEK COMP CFD APOE PROS1 CLEC3B C4BPA SERPING1 A2M TPI1 SELENOP GSN SERPINA1 PRG4 C8G F2 YWHAQ ORM2 PLXDC2 YWHAZ C1QB HP SERPINF1 PPIB CFB SERPINA10 CDH5 PDIA3 MSN PON1 PRDX2 AGT PGK1 ANG QSOX1 SERPINC1 C1S TUBA1B PRDX6 C8B IGFALS F9 WDR1 C2 RSU1 F11 PGLYRP2 LCAT F5 LYVE1 SAA4 APOL3 SERPINA5 RBP4 SH3BGRL3 HPX VCL TUBB PLG FCN3 ERN1 PI16 TPM4 AFM ITIH1 APOB MST1 IGFBP3 CALR PARVB FLNA LGALS3BP C8A F10 C4A GAPDH ANPEP PFN1 H4C1 MAPRE1 PPBP TF ATRN SERPINF2 SELL CFHR1 GSTO1 LPA GPLD1 HSP90AB1 C1QC MYL6 ITGA2B VTN BCHE C3 SERPINA6 DBH SERPINA7 ITIH2 ARPC3 FCGR3A KLKB1 KRT2 IGF2 C1RL GP5 SERPINA3 CD44 HSPA8 PPIA C9 APOF TIMP1 F7 SHBG IGFBP6 FGA CAMP CFP KRT1 APOC2 LRG1 HRG CFI LOC102724971 C7 PCYOX1 ENO1 LAMP2 APOC3 LUM CD5L LYZ
